Paper: PMC12614498 (part 3 of 5)
Source: Rummagene, which extracts columns of genes from supplementary tables. Genes are given as human symbols even where the study used another organism, and not in the table's order.

Column: NIHMS2108845-supplement-MMC18.xlsx-Fibroblast_Probes_hg19-gene_name
Genes (1562): AAMP, ABCB5, ABR, ABRAXAS2, ABTB2, ACAA1, ACOT11, ACOXL, ACSL5, ACSL6, ACTL10, ADAMTS17, ADAMTS2, ADAMTS4, ADAP1, ADCK2, ADD1, ADGRA1, ADGRA2, ADGRB1, ADM, ADORA1, ADRA1A, ADTRP, AFAP1, AFF3, AGER, AGPAT1, AGRN, AHRR, AIFM3, AIMP2, AIRE, AKIP1, ALDH1A2, ALDH1L1, ALDH3A2, ALDH9A1, ALLC, ALOX12, AMFR, AMH, AMPD3, ANAPC2, ANG, ANGPT2, ANK1, ANK3, ANKFY1, ANKRD11, ANKRD17, ANKRD40, ANKRD53, ANKS1B, ANLN, ANO1, ANO9, ANXA6, AP2A2, AP3B2, AP5Z1, APBB2, APC2, APOA2, APOM, APP, AQP9, ARAP1, ARF3, ARFRP1, ARG2, ARHGAP19, ARHGAP22, ARHGAP27, ARHGAP32, ARHGAP36, ARHGAP6, ARHGEF16, ARHGEF25, ARHGEF4, ARHGEF7, ARNT, ARSB, ART1, ARX, ASB18, ASCL1, ASCL3, ASIC4, ASPRV1, ATCAY, ATF6B, ATM, ATP10A, ATP11A, ATP5MC3, ATP5ME, ATP5PB, ATP6V0A2, ATP6V1D, ATP6V1G2, ATP6V1H, ATP8A2, ATP8B4, ATXN7L1, AUP1, AUTS2, AVEN, AXIN2, B3GAT1, B3GNT3, B3GNT5, B4GALNT1, B4GALNT4, BACC1, BAD, BAG6, BAIAP2, BAIAP2L2, BAIAP3, BANP, BCAN, BCAR3, BCAT1, BCL11B, BCL2, BCL2L11, BCL6, BCL6B, BCOR, BEGAIN, BEND7, BEST2, BFSP2, BHLHE41, BLOC1S6, BMP8A, BMPR1A, BNC1, BNIPL, BRF1, BRF2, BTBD6, BTNL8, BYSL, C10orf105, C11orf16, C15orf62, C16orf90, C17orf107, C19orf25, C19orf33, C19orf47, C1QTNF7, C1QTNF9, C1orf52, C1orf94, C2, C20orf144, C20orf204, C2CD2, C2CD4D, C3orf62, C6orf47, CA10, CACNA1A, CACNA1C, CACNA2D3, CACNA2D4, CACNB2, CACNB3, CALCA, CALCB, CALHM1, CALN1, CAMK2B, CAMTA2, CAPN10, CAPZB, CARHSP1, CARNS1, CATIP, CATSPERZ, CAV2, CBFA2T3, CBR4, CBX2, CBX8, CCDC180, CCDC62, CCDC92, CCHCR1, CCND2, CCNL1, CCR9, CD151, CD58, CD81, CD86, CD9, CD99L2, CDC50B, CDH23, CDH3, CDHR2, CDHR3, CDHR5, CDK15, CDK2AP1, CDKN1A, CDX1, CELA1, CELF2, CELF4, CEP76, CFAP410, CFAP46, CFAP65, CFAP69, CFAP73, CFB, CHAT, CHCHD5, CHD1, CHD5, CHID1, CHKB, CHLSN, CHMP1B, CHN2, CHPF2, CHRNA10, CHRNB1, CHRNE, CHST11, CHST4, CHTOP, CIITA, CIMIP2B, CIMIP4, CIRBP, CISD3, CKLF, CKLF-CMTM1, CKM, CLDN10, CLDN11, CLDN7, CLEC3B, CLK1, CLOCK, CLP1, CLSTN1, CMBL, CMPK2, CNIH3, COL11A2, COL23A1, COL4A1, COL4A2, COL9A3, CORIN, CORO2B, COX19, COX6B2, COXFA4L2, CPEB1, CPEB2, CPT1B, CPVL, CPXM2, CRACR2A, CRAMP1, CREBRF, CRIPTO, CRTAC1, CRYBA2, CSDE1, CSF1R, CSMD1, CSMD2, CSNK1D, CSNK1G3, CSNK2B, CST11, CSTF3, CTNNA2, CUTA, CUX1, CXCL12, CXXC5, CYB561D2, CYB5R2, CYB5R3, CYGB, CYLD, CYP21A2, CYP26A1, CYP26C1, CYP2E1, CYP2W1, CYP8B1, CYTH1, CYTH3, DAAM2, DAO, DAXX, DCAF5, DCAKD, DCDC2C, DCP1A, DCP1B, DDN, DDX39A, DDX39B, DDX54, DEDD2, DEK, DENND2A, DENND2B, DENND6A, DEPDC4, DES, DESI1, DGCR2, DGKA, DGKD, DHX16, DIDO1, DIP2C, DISC1, DLEC1, DLG2, DLGAP2, DLL1, DLX1, DLX5, DLX6, DMD, DNAAF5, DNAH10, DNAI2, DNAI3, DNAJB6, DNAJC17, DNAJC5, DNASE2, DNHD1, DOK1, DOT1L, DPM2, DPP10, DPP6, DPY19L4, DPYSL4, DQX1, DRC3, DRD4, DSCAML1, DSE, DTX3, DUSP1, DUSP6, DUT, DVL1, DYNC2LI1, DYNLL1, DYNLRB1, DYNLT2B, DYTN, EBF3, EBF4, ECHDC3, EEF1AKMT1, EEF1AKMT2, EEF1D, EEFSEC, EFCAB10, EFCAB9, EFNA1, EFNA2, EGFL8, EGFLAM, EGR3, EHMT2, EIF2AK4, EIPR1, ELAC1, ELFN2, ELMO1, ELOC, EME1, EN1, ENG, ENGASE, ENTPD4, ENTPD6, EPB41, EPB41L3, EPB41L4B, EPCIP, EPHA10, EPS8L1, ERI1, ESPN, ESR2, ESRRA, EVX1, EXOC3, EXOC6, EXOG, EXOSC7, F7, FAAP20, FAIM2, FAM149B1, FAM168B, FAM174B, FAM174C, FAM219A, FAM222B, FAM53A, FAM53B, FARP1, FAS, FBN2, FBRSL1, FBXL14, FBXL16, FBXL19, FCAR, FCER1G, FCHO1, FES, FGD4, FGF11, FGFR2, FHAD1, FHL3, FIP1L1, FKBP11, FKBPL, FLI1, FLOT1, FLRT3, FMNL1, FMNL3, FMO1, FMO2, FNBP4, FOXA1, FOXJ1, FOXK2, FOXL2, FOXL2NB, FOXM1, FOXP1, FOXR1, FRMD4A, FRMD4B, FRMD6, FSTL4, FURIN, FXYD1, FXYD2, FXYD3, FXYD7, FZD4, G0S2, GABBR1, GABRB3, GALNT14, GALNT2, GALNT6, GALNT9, GARIN5B, GARIN6, GASK1A, GBP3, GBX2, GCHFR, GCM1, GCSH, GET4, GFI1, GFPT2, GIMAP1, GIMAP5, GJA10, GJC3, GLB1L2, GLI3, GLIS3, GLT1D1, GMPPA, GMPR, GNAL, GNAO1, GNAS, GNG4, GNPTG, GOLGA7B, GOLPH3, GORASP2, GPANK1, GPBAR1, GPBP1, GPER1, GPM6B, GPR107, GPR137, GPR146, GPR176, GPR27, GPR35, GPR4, GPR68, GPSM3, GRAMD1B, GRHL3, GRID1, GRIN1, GRIN2A, GSTM5, GTF2A1L, HAND2, HBA1, HBA2, HBQ1, HCCS, HDAC1, HDAC4, HDAC9, HECW1, HEXD, HGFAC, HHEX, HHIP, HIC1, HIGD1A, HINT2, HIVEP3, HLA-DMA, HLA-DMB, HLA-DOB, HLA-DPA1, HLA-DPB1, HLA-DQB2, HLCS, HLTF, HLX, HMGN1, HNRNPF, HOOK2, HOXA10, HOXA11, HOXA13, HOXA2, HOXA3, HOXA4, HOXA5, HOXA6, HOXA7, HOXA9, HOXB1, HOXB2, HOXB3, HOXB4, HOXB6, HOXB7, HOXB8, HOXB9, HOXC10, HOXC11, HOXC12, HOXC4, HOXC5, HOXC6, HOXC8, HOXC9, HOXD1, HOXD10, HOXD11, HOXD12, HOXD3, HOXD4, HOXD8, HOXD9, HS3ST3B1, HSD11B1, HSD17B12, HSD17B14, HSD17B8, HSPA8, HTATIP2, HTRA2, HYAL1, HYAL2, ICAM4, ICAM5, IER3, IFI35, IFITM1, IFITM2, IFITM3, IFITM5, IFT140, IFT70A, IGF1R, IGF2, IGF2BP1, IGFALS, IGFBP5, IGIP, IGSF21, IGSF9B, IL11, IL12RB1, IL16, IL17B, IL17D, IL1R1, IL36R, ILDR1, IMPACT, IMPG1, INCA1, INPP5A, INS, INS-IGF2, INSRR, INTS3, IQCJ, IQCJ-SCHIP1, IQSEC2, IQSEC3, IRAG1, IRF5, IRF7, IRX4, ISG15, ITFG2, ITGAL, ITGB2, ITPKB, JAKMIP1, JMJD8, JPH3, JPT1, JSRP1, KALRN, KANSL1, KATNIP, KAZN, KCNA2, KCNAB1, KCNAB2, KCNC3, KCNIP1, KCNJ8, KCNK13, KCNK15, KCNK4, KCNMB1, KCNMB2, KCNN3, KCNQ1, KCNS1, KCTD1, KDM2B, KIAA0586, KIAA1217, KIF1C, KIF23, KIF25, KIF5B, KIR2DL4, KIR2DS4, KIR3DL1, KIR3DL3, KIRREL3, KLF7, KLHDC4, KLHL12, KLHL22, KLHL29, KLK6, KLK7, KMT5C, KNDC1, KRABD1, KRT18, KRT7, KRT8, KRTCAP3, KSR2, L1TD1, LAMA4, LAMB1, LAMC2, LAPTM4B, LCAT, LCK, LCT, LDHB, LEF1, LFNG, LGI4, LHPP, LHX6, LIMCH1, LIME1, LIMK2, LINGO1, LINGO3, LIPC, LIPJ, LMF1, LMO3, LMTK1, LNX1, LOC107984876, LOXL2, LOXL3, LRMDA, LRP10, LRP5, LRR1, LRRC18, LRRC2, LRRC27, LRRC4, LRRC46, LRRC59, LRRTM1, LRTM1, LRTM2, LSAMP, LTBP1, LY6D, LY6G5B, LY6G5C, LY96, LYL1, LYNX1, LYPD5, LYVE1, LZTFL1, LZTR1, LZTS2, MAB21L4, MACF1, MACROD2, MACROH2A1, MAD1L1, MAEA, MAGI2, MAML3, MAN1C1, MAN2A2, MAN2B2, MAP1LC3B, MAP3K14, MAP3K7CL, MAP4K1, MAPK10, MAPK4, MAPK8IP3, MAPK9, MARK2, MARK4, MAST1, MAST3, MAST4, MBNL2, MBP, MCC, MCCD1, MCF2L, MCF2L2, MCOLN2, MCOLN3, MCPH1, MDC1, MED15, MED20, MED22, MEF2D, MEGF6, MEI1, MEIS1, MELTF, METAP1D, METRN, METTL5, MFSD1, MFSD2A, MGMT, MGST1, MGST2, MICA, MICB, MIIP, MINDY1, MINK1, MISP, MLLT6, MMP14, MMP9, MMRN2, MOCS1, MORN5, MOS, MOSPD3, MPST, MRC2, MRGPRF, MRM2, MRM3, MRNIP, MROH6, MRPL23, MRPL28, MRPL4, MRPL42, MRPL43, MRPS14, MRPS22, MRPS34, MSC, MSLN, MSX1, MTCL1, MTERF4, MTG1, MTMR7, MTRFR, MUC6, MUCL3, MX2, MXRA7, MXRA8, MYBPH, MYL11, MYO5B, MYOG, MYOM2, MYT1L, NAA60, NANOG, NAPRT, NAPSA, NAV2, NCALD, NCAM1, NCK2, NCOR2, NDRG3, NDRG4, NDUFAF8, NDUFS2, NDUFS7, NECAB1, NECAB3, NECAP1, NEDD4L, NELFE, NELL2, NFATC2, NFATC3, NFIC, NFIX, NFKBIL1, NHERF1, NID1, NKAIN3, NKX3-2, NKX6-2, NKX6-3, NLGN2, NME3, NME4, NMRK2, NMT1, NOD2, NOL9, NOS1, NOTCH4, NOX5, NPC1, NPHP4, NPLOC4, NPRL2, NR1H2, NR5A2, NRAS, NRBP1, NRG2, NRIP2, NRM, NRXN1, NSG1, NTF3, NTM, NTRK1, NTRK2, NUBP2, NUDT9, NUMB, NUP160, NXN, NXPH4, OBSCN, OGFOD3, OGFR, OLIG1, OLIG2, OPA1, OPA3, OPCML, OR2H2, OR2L13, OR2L8, OSBPL5, OSGEPL1, PABPN1L, PACRG, PACS2, PACSIN1, PAH, PALLD, PALM, PALM2AKAP2, PAPLN, PAQR5, PAQR7, PARK7, PAX2, PAX9, PAXBP1, PBX1, PBX2, PCBP1, PCDHA1, PCDHA10, PCDHA11, PCDHA12, PCDHA13, PCDHA2, PCDHA3, PCDHA4, PCDHA5, PCDHA6, PCDHA7, PCDHA8, PCDHA9, PCDHGA1, PCDHGA10, PCDHGA11, PCDHGA12, PCDHGA2, PCDHGA3, PCDHGA4, PCDHGA5, PCDHGA6, PCDHGA7, PCDHGA8, PCDHGA9, PCDHGB1, PCDHGB2, PCDHGB3, PCDHGB4, PCDHGB6, PCDHGB7, PCDHGC3, PCNA, PCSK4, PCSK6, PCYT1A, PDCD11, PDCD6, PDE10A, PDE11A, PDE2A, PDE4D, PDE6A, PDE6B, PDGFRB, PDK1, PDLIM2, PDXK, PDYN, PDZD7, PDZRN3, PEAK3, PENK, PFDN6, PFKL, PGAM1, PGAP3, PGAP6, PGLYRP1, PGLYRP2, PGPEP1L, PHACTR3, PHB1, PHF1, PHLDB1, PHRF1, PHYHIP, PHYKPL, PI16, PIK3AP1, PIK3CD, PIK3R1, PIP4K2C, PIP5KL1, PIPOX, PITX1, PITX2, PKD1, PKD1L2, PKNOX2, PKP3, PLA2G6, PLAGL1, PLCD1, PLCD4, PLD3, PLEKHA4, PLEKHB1, PLEKHG4B, PLEKHG5, PLEKHJ1, PLEKHM1, PLEKHO1, PLPBP, PLSCR3, PLXNA4, PMEL, PMEPA1, PMM1, PMM2, PNKD, PNMA8B, PNMT, POLD1, POLDIP3, POLR2K, POLR2L, POU2F2, POU5F1, PPCDC, PPFIBP2, PPL, PPM1H, PPP1CA, PPP1R13B, PPP1R15A, PPP1R18, PPP1R1B, PPP2R2B, PPP2R2C, PPT2, PRCD, PRDM15, PRDM16, PREX1, PRICKLE2, PRKAG2, PRKAR1B, PRKCH, PRKCZ, PRKN, PRM1, PRM2, PRM3, PRMT3, PROS1, PROX1, PRPF40B, PRPF6, PRR23A, PRR23B, PRR23C, PRR23E, PRSS23, PRSS33, PRUNE1, PSAP, PSMB10, PSMB8, PSMB9, PSMC3, PSMG2, PSTPIP2, PTDSS2, PTGR2, PTHLH, PTPN1, PTPN13, PTPRB, PTPRN2, PTPRR, PURA, PYCR3, PYM1, QRFPR, QTGAL, R3HDML, RAB37, RABGAP1, RAD9A, RADIL, RAI1, RALGPS1, RAMP1, RAP1GAP2, RARRES1, RASAL3, RASGRP4, RASSF1, RASSF5, RBFOX3, RBM20, RBM45, RCN1, RCOR2, RDH13, REPIN1, RETREG1, RETSAT, RFLNA, RGL2, RGL3, RGMA, RGN, RGS12, RGS19, RGS20, RGS3, RGS6, RHBDL1, RHBDL2, RHOD, RHOH, RHOT2, RIMBP2, RIMS4, RING1, RIOK3, RIPOR1, RIPOR3, RITA1, RMI2, RNASE4, RNASEK, RNF157, RNF181, RNF185, RNF207, RNF220, RNF5, RNLS, ROBO4, RORC, RPH3AL, RPL13, RPL22, RPL27, RPL27A, RPL7A, RPLP1, RPP25, RPP30, RPS15, RPS27, RPS29, RPS4X, RPS6KB2, RPTOR, RSAD2, RTBDN, RTEL1, RTN1, RUNDC3A, RUNX1, RUSC2, RUVBL1, RXFP3, RXRB, RYR1, RYR3, S100A1, S100A14, S100A16, SACK1A, SAMD10, SAT1, SBNO1, SCAMP5, SCAND3, SCARF2, SCFD2, SCNN1A, SCRN2, SCT, SCYL2, SDK1, SEC14L1, SEC14L5, SEC61A1, SEL1L2, SEMA6D, SEPHS2, SERPINA3, SERPINA4, SERPINA5, SERPINB6, SETD1A, SETD6, SF3A2, SFMBT2, SFPQ, SFTA2, SH2B2, SH2D2A, SH2D6, SH3BP2, SH3GL3, SH3PXD2A, SH3RF3, SHANK2, SHANK3, SHISA6, SHMT2, SIGIRR, SIGLEC11, SIRPA, SIX2, SIX3, SKI, SKIC2, SKOR1, SLAIN1, SLBP, SLC12A4, SLC12A5, SLC16A3, SLC16A5, SLC16A8, SLC18A3, SLC1A6, SLC25A12, SLC25A18, SLC25A37, SLC26A5, SLC27A2, SLC27A3, SLC2A4RG, SLC2A5, SLC35D3, SLC35F3, SLC38A10, SLC38A4, SLC39A13, SLC39A7, SLC41A3, SLC43A1, SLC45A1, SLC45A2, SLC45A4, SLC47A1, SLC4A8, SLC6A1, SLC6A18, SLC7A14, SLC8A3, SLCO3A1, SLF2, SLFN12L, SLIT1, SMAD3, SMAD4, SMARCD3, SMG6, SMOC2, SND1, SNED1, SNRPB, SNTB2, SNU13, SNURF, SNX20, SNX29, SNX4, SORBS3, SOS1, SOX18, SOX8, SP6, SP8, SPAG1, SPAG7, SPAG8, SPATA13, SPATA2, SPATA32, SPDEF, SPEG, SPEM1, SPEM2, SPG7, SPI1, SPINK2, SPINT2, SPMIP6, SPRN, SPSB1, SPSB3, SPTBN1, SREBF1, SRL, SRR, SRSF6, SSH1, SSPN, ST18, ST3GAL4, STAMBPL1, STARD10, STARD3, STARD5, STK10, STK24, STK32C, STMN3, STON1, STON1-GTF2A1L, STRN4, STUB1, SUB1, SUN1, SURF6, SUSD1, SYBU, SYCE1, SYNE1, SYNE2, SYNGAP1, SYNGR1, SYT12, SYT5, TACC2, TAF1, TAF4, TAF7, TAF7L, TAL1, TAP1, TAP2, TAPBP, TBC1D10B, TBC1D10C, TBC1D20, TBCD, TBL1XR1, TC2N, TCAP, TCEA2, TCF19, TCFL5, TDRD5, TEKTL1, TELO2, TEPSIN, TERT, TEX14, TEX22, TEX261, TFR2, TGOLN2, TH, THBS2, THSD4, TIAM1, TIFA, TIGD5, TIMM22, TIMP2, TIPIN, TK2, TLCD4, TLE2, TLR5, TM9SF3, TMBIM1, TMBIM6, TMEM101, TMEM102, TMEM108, TMEM121, TMEM126B, TMEM132D, TMEM132E, TMEM150A, TMEM165, TMEM204, TMEM210, TMEM230, TMEM243, TMEM268, TMEM53, TMEM64, TMEM70, TMEM8B, TMIGD1, TNFRSF11A, TNFRSF1A, TNFRSF25, TNFRSF6B, TNFSF4, TNK1, TNNI3, TNNT3, TNP1, TNP2, TNS3, TNXB, TOGARAM2, TP73, TPO, TRAFD1, TRAK2, TRAPPC12, TRERF1, TRIL, TRIM10, TRIM15, TRIM2, TRIM39, TRIM39-RPP21, TRIM66, TRIM7, TRIO, TRIT1, TRMO, TRMT1, TRMT2B, TRPA1, TRPM2, TSHR, TSHZ2, TSPAN33, TSPAN4, TSPYL1, TSPYL4, TST, TTC1, TTC6, TUBA1B, TUBGCP2, TUSC2, UBD, UBE2D2, UBE2H, UBE2I, UBE3A, UCKL1, UFSP2, UNKL, UPP1, UQCC4, UQCR10, USP39, USP4, USP45, UTF1, UTP11, UVRAG, UVSSA, VAMP5, VAMP8, VARS1, VARS2, VGLL2, VILL, VPS45, VSTM5, VWA7, WDFY4, WDR24, WDR26, WDR45B, WDR46, WDR77, WDR86, WDR90, WNT10A, WNT5B, WNT6, WRAP73, WT1, WWC2, WWP2, XIAP, XPO6, XRCC3, XRCC6, XXYLT1, YIF1B, YPEL4, YWHAQ, YWHAZ, ZBTB10, ZBTB12, ZBTB2, ZBTB22, ZBTB46, ZBTB9, ZC3H12D, ZCCHC14, ZCCHC7, ZDHHC19, ZDHHC3, ZDHHC6, ZFHX3, ZFR2, ZFYVE19, ZFYVE21, ZFYVE28, ZGPAT, ZIC1, ZIC4, ZIM3, ZMAT5, ZMYND10, ZMYND8, ZNF140, ZNF146, ZNF19, ZNF283, ZNF326, ZNF345, ZNF423, ZNF436, ZNF48, ZNF496, ZNF511, ZNF512B, ZNF574, ZNF597, ZNF609, ZNF662, ZNF709, ZNF750, ZNF766, ZNF771, ZNF775, ZNF787, ZNRF1, ZSCAN5A

Column: NIHMS2108845-supplement-MMC18.xlsx-Fibroblast_Bootstrap_hg19-gene_name
Genes (1291): ABCB5, ABR, ABRAXAS2, ABTB2, ACAA1, ACOT11, ACOXL, ACSL5, ACSL6, ACTL10, ADAMTS17, ADAMTS2, ADAMTS4, ADAP1, ADCK2, ADGRA1, ADGRA2, ADGRB1, ADM, ADORA1, ADRA1A, ADTRP, AFAP1, AFF3, AGER, AGPAT1, AGRN, AHRR, AIFM3, AIMP2, AIRE, AKIP1, ALDH1A2, ALDH1L1, ALDH9A1, ALOX12, AMFR, AMPD3, ANAPC2, ANGPT2, ANK1, ANK3, ANKRD11, ANKRD40, ANKRD53, ANKS1B, ANLN, ANO1, ANO9, ANXA6, AP2A2, AP3B2, AP5Z1, APBB2, APC2, APOM, APP, ARAP1, ARF3, ARFRP1, ARG2, ARHGAP19, ARHGAP22, ARHGAP27, ARHGAP36, ARHGEF25, ARHGEF4, ARHGEF7, ARNT, ARSB, ARX, ASB18, ASCL1, ASIC4, ASPRV1, ATCAY, ATF6B, ATM, ATP10A, ATP11A, ATP5MC3, ATP5ME, ATP5PB, ATP6V1D, ATP6V1G2, ATP6V1H, ATP8A2, ATP8B4, ATXN7L1, AUP1, AXIN2, B3GAT1, B3GNT3, B3GNT5, BAD, BAG6, BAIAP2, BAIAP2L2, BAIAP3, BANP, BCAN, BCAR3, BCAT1, BCL11B, BCL2, BCL2L11, BCL6, BCL6B, BCOR, BEGAIN, BEND7, BEST2, BHLHE41, BLOC1S6, BMP8A, BMPR1A, BNC1, BNIPL, BRF1, BRF2, BTBD6, C10orf105, C17orf107, C19orf33, C19orf47, C1QTNF7, C1QTNF9, C1orf52, C1orf94, C2, C20orf144, C20orf204, C3orf62, C6orf47, CA10, CACNA1A, CACNA1C, CACNA2D3, CACNA2D4, CACNB2, CACNB3, CALCA, CALCB, CALHM1, CALN1, CAMK2B, CAPZB, CARHSP1, CARNS1, CATIP, CAV2, CBFA2T3, CBR4, CBX8, CCDC180, CCDC62, CCDC92, CCHCR1, CCND2, CCNL1, CD151, CD58, CD81, CD86, CD9, CD99L2, CDC50B, CDH23, CDH3, CDHR2, CDHR3, CDHR5, CDK15, CDK2AP1, CDKN1A, CDX1, CELF2, CELF4, CEP76, CFAP410, CFAP46, CFAP65, CFAP69, CFAP73, CFB, CHAT, CHCHD5, CHD5, CHID1, CHKB, CHLSN, CHMP1B, CHN2, CHPF2, CHRNA10, CHRNB1, CHRNE, CHST11, CHTOP, CIITA, CIMIP2B, CIMIP4, CKLF, CKM, CLDN10, CLDN11, CLDN7, CLEC3B, CLK1, CLOCK, CLSTN1, CMBL, CMPK2, CNIH3, COL11A2, COL23A1, COL4A1, COL4A2, COL9A3, CORO2B, COX6B2, COXFA4L2, CPEB1, CPEB2, CPVL, CPXM2, CRACR2A, CRAMP1, CRIPTO, CRTAC1, CRYBA2, CSF1R, CSMD1, CSNK1D, CSNK1G3, CSNK2B, CST11, CTNNA2, CUTA, CUX1, CXCL12, CXXC5, CYB561D2, CYB5R2, CYB5R3, CYGB, CYLD, CYP26A1, CYP26C1, CYP2E1, CYP2W1, CYP8B1, CYTH1, CYTH3, DAAM2, DAXX, DCAF5, DCAKD, DCDC2C, DDN, DDX39B, DDX54, DEK, DENND2A, DENND2B, DENND6A, DEPDC4, DGCR2, DGKA, DHX16, DIDO1, DIP2C, DISC1, DLEC1, DLG2, DLGAP2, DLL1, DLX1, DLX5, DLX6, DMD, DNAAF5, DNAH10, DNAI2, DNAI3, DNAJB6, DNAJC17, DNAJC5, DNASE2, DNHD1, DOK1, DPM2, DPP10, DPP6, DPY19L4, DPYSL4, DRC3, DRD4, DSCAML1, DSE, DTX3, DUSP1, DUSP6, DUT, DYNLL1, DYTN, EBF3, EBF4, ECHDC3, EEF1AKMT1, EEF1D, EEFSEC, EFNA1, EGFL8, EGFLAM, EGR3, EHMT2, EIF2AK4, EIPR1, ELAC1, ELFN2, ELMO1, ELOC, EN1, ENGASE, ENTPD4, ENTPD6, EPB41, EPB41L3, EPCIP, EPHA10, EPS8L1, ESPN, ESR2, EVX1, EXOC3, EXOSC7, F7, FAAP20, FAIM2, FAM174B, FAM222B, FAM53A, FAM53B, FARP1, FBN2, FBRSL1, FBXL14, FBXL16, FBXL19, FCER1G, FCHO1, FES, FGD4, FGF11, FGFR2, FHAD1, FHL3, FIP1L1, FKBP11, FKBPL, FLI1, FLOT1, FLRT3, FMNL1, FMO1, FOXA1, FOXJ1, FOXK2, FOXL2, FOXP1, FOXR1, FRMD4A, FRMD4B, FRMD6, FSTL4, FURIN, FXYD1, FXYD2, FXYD3, FZD4, G0S2, GABBR1, GABRB3, GALNT14, GALNT2, GALNT6, GALNT9, GARIN5B, GASK1A, GBP3, GBX2, GCHFR, GCSH, GET4, GFI1, GFPT2, GIMAP1, GJC3, GLB1L2, GLI3, GLIS3, GLT1D1, GMPPA, GMPR, GNAL, GNAO1, GNAS, GNG4, GORASP2, GPANK1, GPBP1, GPER1, GPM6B, GPR137, GPR146, GPR176, GPR27, GPR35, GPR4, GPR68, GPSM3, GRAMD1B, GRHL3, GRID1, GRIN1, GRIN2A, GSTM5, GTF2A1L, HAND2, HBA1, HBQ1, HDAC1, HDAC4, HDAC9, HECW1, HEXD, HGFAC, HHEX, HHIP, HIC1, HIGD1A, HINT2, HIVEP3, HLA-DMA, HLA-DMB, HLA-DOB, HLA-DPA1, HLA-DPB1, HLA-DQB2, HLTF, HLX, HMGN1, HNRNPF, HOOK2, HOXA10, HOXA11, HOXA13, HOXA2, HOXA3, HOXA4, HOXA5, HOXA6, HOXA7, HOXA9, HOXB2, HOXB3, HOXB4, HOXB6, HOXB7, HOXB8, HOXB9, HOXC10, HOXC11, HOXC12, HOXC4, HOXC5, HOXC6, HOXC8, HOXC9, HOXD1, HOXD10, HOXD11, HOXD12, HOXD3, HOXD4, HOXD9, HSD11B1, HSD17B12, HSD17B14, HSD17B8, HTATIP2, HTRA2, HYAL2, ICAM4, ICAM5, IER3, IFI35, IFITM1, IFITM2, IFITM5, IFT140, IGF1R, IGF2, IGF2BP1, IGFALS, IGFBP5, IGSF21, IGSF9B, IL11, IL12RB1, IL16, IL17B, IL17D, IL1R1, IL36R, ILDR1, IMPACT, IMPG1, INCA1, INPP5A, INS, INS-IGF2, INSRR, INTS3, IQCJ-SCHIP1, IQSEC2, IQSEC3, IRAG1, IRF5, IRF7, IRX4, ISG15, ITFG2, ITGAL, ITGB2, ITPKB, JAKMIP1, JMJD8, JPH3, JPT1, JSRP1, KALRN, KANSL1, KATNIP, KAZN, KCNA2, KCNAB1, KCNAB2, KCNC3, KCNIP1, KCNJ8, KCNK15, KCNK4, KCNMB1, KCNN3, KCNQ1, KCNS1, KCTD1, KDM2B, KIAA1217, KIF23, KIF25, KIR2DL4, KIR2DS4, KIR3DL3, KIRREL3, KLF7, KLHL22, KLHL29, KLK6, KLK7, KMT5C, KNDC1, KRABD1, KRT18, KRT7, KRT8, KRTCAP3, KSR2, LAMA4, LAMB1, LAMC2, LAPTM4B, LEF1, LFNG, LGI4, LHPP, LHX6, LIMCH1, LIME1, LIMK2, LINGO1, LINGO3, LMF1, LMO3, LNX1, LOC107984876, LOXL2, LOXL3, LRMDA, LRP10, LRP5, LRRC18, LRRC2, LRRC27, LRRC4, LRRC59, LRRTM1, LRTM2, LSAMP, LY6D, LY6G5B, LY6G5C, LY96, LYL1, LYNX1, LYPD5, LYVE1, LZTFL1, LZTR1, LZTS2, MAB21L4, MACF1, MACROD2, MACROH2A1, MAD1L1, MAEA, MAGI2, MAML3, MAN1C1, MAN2A2, MAP3K14, MAP3K7CL, MAPK10, MAPK4, MAPK9, MARK2, MARK4, MAST1, MAST3, MAST4, MBNL2, MBP, MCC, MCCD1, MCF2L, MCF2L2, MCOLN2, MCOLN3, MCPH1, MED20, MEF2D, MEGF6, MEI1, MEIS1, METAP1D, METRN, METTL5, MFSD1, MFSD2A, MGMT, MGST1, MGST2, MICA, MICB, MINDY1, MISP, MLLT6, MMP14, MMP9, MMRN2, MOS, MOSPD3, MPST, MRGPRF, MRM2, MRNIP, MROH6, MRPL23, MRPL28, MRPL42, MRPS14, MRPS22, MRPS34, MSC, MSLN, MSX1, MTCL1, MTERF4, MTG1, MTMR7, MTRFR, MUC6, MUCL3, MX2, MXRA7, MXRA8, MYBPH, MYL11, MYO5B, MYOG, MYOM2, MYT1L, NAA60, NAPSA, NAV2, NCALD, NCAM1, NCK2, NCOR2, NDRG3, NDRG4, NDUFAF8, NDUFS2, NDUFS7, NECAB1, NECAB3, NEDD4L, NELFE, NELL2, NFATC2, NFATC3, NFIC, NFIX, NFKBIL1, NHERF1, NKAIN3, NKX3-2, NKX6-2, NKX6-3, NLGN2, NME3, NME4, NMRK2, NMT1, NOD2, NOL9, NOS1, NOTCH4, NOX5, NPHP4, NPLOC4, NPRL2, NR1H2, NR5A2, NRAS, NRBP1, NRG2, NRIP2, NRM, NRXN1, NSG1, NTF3, NTM, NTRK1, NTRK2, NUBP2, NUP160, NXN, NXPH4, OBSCN, OGFOD3, OGFR, OLIG1, OLIG2, OPA3, OPCML, OR2L13, OSBPL5, OSGEPL1, PABPN1L, PACRG, PACS2, PACSIN1, PAH, PALLD, PALM, PALM2AKAP2, PAPLN, PAX2, PAXBP1, PBX1, PBX2, PCBP1, PCDHA1, PCDHA10, PCDHA11, PCDHA12, PCDHA13, PCDHA3, PCDHA4, PCDHA6, PCDHA7, PCDHA8, PCDHA9, PCDHGA1, PCDHGA10, PCDHGA11, PCDHGA12, PCDHGA2, PCDHGA3, PCDHGA4, PCDHGA5, PCDHGA6, PCDHGA7, PCDHGA8, PCDHGA9, PCDHGB1, PCDHGB2, PCDHGB3, PCDHGB4, PCDHGB6, PCDHGB7, PCNA, PCSK6, PCYT1A, PDCD6, PDE10A, PDE11A, PDE2A, PDE4D, PDE6B, PDGFRB, PDK1, PDLIM2, PDXK, PDYN, PDZD7, PDZRN3, PEAK3, PENK, PFKL, PGAP3, PGAP6, PGLYRP1, PGLYRP2, PGPEP1L, PHACTR3, PHB1, PHF1, PHLDB1, PHRF1, PHYHIP, PHYKPL, PIK3AP1, PIK3CD, PIK3R1, PIP5KL1, PIPOX, PITX1, PITX2, PKD1, PKD1L2, PKNOX2, PKP3, PLAGL1, PLCD1, PLD3, PLEKHB1, PLEKHG4B, PLEKHG5, PLEKHO1, PLPBP, PLSCR3, PLXNA4, PMEL, PMEPA1, PMM1, PNKD, PNMT, POLD1, POLDIP3, POLR2K, POU2F2, POU5F1, PPCDC, PPFIBP2, PPL, PPP1CA, PPP1R15A, PPP1R18, PPP1R1B, PPP2R2B, PPP2R2C, PPT2, PRCD, PRDM15, PRDM16, PRICKLE2, PRKAG2, PRKAR1B, PRKCH, PRKCZ, PRKN, PRM1, PRM2, PRM3, PROX1, PRPF6, PRR23A, PRR23C, PRR23E, PRSS23, PRSS33, PRUNE1, PSMB8, PSMB9, PSMG2, PSTPIP2, PTGR2, PTHLH, PTPN13, PTPRB, PTPRN2, PTPRR, PURA, PYCR3, QTGAL, R3HDML, RAB37, RABGAP1, RAD9A, RADIL, RAI1, RALGPS1, RAMP1, RAP1GAP2, RARRES1, RASAL3, RASGRP4, RASSF1, RASSF5, RBFOX3, RBM20, RBM45, RCOR2, RDH13, REPIN1, RETREG1, RFLNA, RGL2, RGMA, RGN, RGS12, RGS19, RGS20, RGS3, RGS6, RHBDL1, RHBDL2, RHOD, RHOH, RHOT2, RIMBP2, RING1, RIOK3, RIPOR1, RIPOR3, RITA1, RMI2, RNASE4, RNASEK, RNF207, RNF220, RNF5, RNLS, ROBO4, RORC, RPH3AL, RPL13, RPL22, RPL27, RPL27A, RPLP1, RPP25, RPP30, RPS27, RPS29, RPS4X, RPS6KB2, RPTOR, RSAD2, RTBDN, RTEL1, RTN1, RUNDC3A, RUNX1, RUSC2, RUVBL1, RXFP3, RXRB, RYR1, RYR3, S100A1, S100A14, S100A16, SACK1A, SAMD10, SCAMP5, SCAND3, SCARF2, SCNN1A, SCRN2, SCT, SCYL2, SDK1, SEC14L1, SEC14L5, SEL1L2, SEMA6D, SEPHS2, SERPINA3, SERPINA4, SERPINA5, SERPINB6, SETD1A, SETD6, SF3A2, SFMBT2, SFPQ, SH2D2A, SH2D6, SH3BP2, SH3GL3, SH3PXD2A, SH3RF3, SHANK2, SHANK3, SHISA6, SHMT2, SIGIRR, SIRPA, SIX2, SIX3, SKI, SKIC2, SKOR1, SLBP, SLC12A4, SLC12A5, SLC16A3, SLC16A5, SLC16A8, SLC18A3, SLC1A6, SLC25A12, SLC25A18, SLC25A37, SLC26A5, SLC27A2, SLC27A3, SLC2A4RG, SLC2A5, SLC35F3, SLC38A10, SLC38A4, SLC39A13, SLC39A7, SLC41A3, SLC43A1, SLC45A1, SLC45A4, SLC47A1, SLC4A8, SLC6A1, SLC7A14, SLC8A3, SLCO3A1, SLF2, SLFN12L, SLIT1, SMAD3, SMARCD3, SMG6, SMOC2, SND1, SNED1, SNTB2, SNU13, SNURF, SNX20, SNX29, SNX4, SORBS3, SP6, SP8, SPAG1, SPAG7, SPAG8, SPATA13, SPATA2, SPATA32, SPEG, SPEM1, SPEM2, SPG7, SPI1, SPINK2, SPMIP6, SPRN, SPSB1, SPSB3, SPTBN1, SREBF1, SRL, SRSF6, SSH1, SSPN, ST18, ST3GAL4, STAMBPL1, STARD10, STARD3, STK10, STK24, STK32C, STMN3, STON1, STON1-GTF2A1L, STUB1, SUB1, SUN1, SURF6, SYBU, SYNE1, SYNE2, SYNGAP1, TACC2, TAF4, TAF7, TAF7L, TAL1, TAP2, TAPBP, TBC1D10B, TBC1D10C, TBCD, TCAP, TCEA2, TCF19, TCFL5, TDRD5, TEKTL1, TELO2, TEPSIN, TERT, TEX22, TFR2, TGOLN2, TH, THBS2, THSD4, TIAM1, TIMP2, TK2, TLCD4, TLE2, TLR5, TM9SF3, TMBIM1, TMEM101, TMEM102, TMEM108, TMEM121, TMEM126B, TMEM132D, TMEM132E, TMEM150A, TMEM165, TMEM204, TMEM210, TMEM230, TMEM243, TMEM53, TMEM64, TMEM70, TMEM8B, TNFRSF11A, TNFRSF1A, TNFRSF25, TNFRSF6B, TNFSF4, TNK1, TNNT3, TNS3, TNXB, TOGARAM2, TP73, TPO, TRAPPC12, TRIL, TRIM10, TRIM15, TRIM39, TRIM66, TRIM7, TRIO, TRIT1, TRMO, TRPA1, TRPM2, TSHR, TSHZ2, TSPAN4, TSPYL1, TSPYL4, TTC1, TTC6, TUBA1B, TUBGCP2, UBD, UBE2D2, UBE2H, UBE2I, UBE3A, UCKL1, UFSP2, UNKL, UPP1, UQCC4, UQCR10, USP4, USP45, UTP11, UVRAG, UVSSA, VAMP5, VAMP8, VARS1, VGLL2, VILL, VWA7, WDFY4, WDR26, WDR45B, WDR46, WDR77, WDR86, WDR90, WNT10A, WNT5B, WNT6, WRAP73, WT1, WWC2, XIAP, XRCC6, XXYLT1, YPEL4, YWHAQ, YWHAZ, ZBTB10, ZBTB12, ZBTB22, ZBTB46, ZBTB9, ZC3H12D, ZCCHC14, ZDHHC19, ZDHHC3, ZFHX3, ZFR2, ZFYVE19, ZFYVE28, ZGPAT, ZIC1, ZIC4, ZIM3, ZMAT5, ZMYND10, ZMYND8, ZNF140, ZNF19, ZNF283, ZNF326, ZNF345, ZNF423, ZNF48, ZNF496, ZNF511, ZNF512B, ZNF609, ZNF662, ZNF709, ZNF750, ZNF771, ZNF775, ZNF787, ZNRF1, ZSCAN5A

Column: NIHMS2108845-supplement-MMC18.xlsx-Fibroblast_10_probes_hg19-Unnamed_5
Genes (6): HOXB6, PBX1, PCDHGB4, PITX1, ZIC1, ZIC4
